Source: Rummagene, which extracts columns of genes from supplementary tables. Genes are given as human symbols even where the study used another organism, and not in the table's order.

Genes (79): ABCB1 ABCC4 ABCG2 ACP1 AKR1B10 AKR1C2 AKR1C3 AKR1C4 AKT1 ALB ALOX12 ALOX15 ALOX5 APP CA1 CA12 CA13 CA2 CA3 CA5A CA5B CA6 CA7 CASP3 CBR1 CDC25B CDK2 CES1 CYP1A1 CYP1A2 CYP1B1 CYP2C9 CYP2D6 CYP3A4 EGFR F2 FABP5 FGF1 GC GLI2 GLO1 GPBAR1 GSTA1 GSTM1 GSTP1 HPSE HSD11B1 HSD11B2 HTR1D IGFBP3 IKBKG IL2 LTB4R MAOA MAOB MAPK14 MB MMP1 MMP2 MMP3 NFE2L2 NQO1 NR1H4 ODC1 PTPN1 RELA SELL SERPINA6 SLC10A1 SLC10A2 SLC5A1 SLC5A2 SLCO1B1 TNFRSF1A TOP2A TTR TUBB1 VDR VEGFA
Column: DataSheet1.doc-1-Gene_name
Caption: Click here for additional data file

Genes (34): ABCB11 ABCC4 ABCG2 AKR1C2 AKR1C3 AKR1C4 ALOX5 CA2 CA3 CDK2 CYP1A1 CYP1A2 CYP1B1 CYP2D6 CYP3A4 EGFR F2 GLO1 GPBAR1 IL2 LTB4R MAOA MAOB MAPK14 MMP1 MMP2 MMP3 NQO1 RELA SLC10A1 SLC10A2 TNFRSF1A VDR VEGFA
Column: DataSheet1.doc-3-Gene_name
Caption: Click here for additional data file

Paper: PMC9081656
